Paper: PMC12082943
Source: Rummagene, which extracts columns of genes from supplementary tables. Genes are given as human symbols even where the study used another organism, and not in the table's order.

Column: 13023_2025_3692_MOESM5_ESM.pdf-0-symbol
Genes (15): ACADVL, ALDH7A1, ACAT1, ACADM, AGL, AGXT, ADA, ADAMTS13, ACAD8, ABCC8, ABCD4, ADA2, ALDOB, AGRN, ACVR1

Column: 13023_2025_3692_MOESM5_ESM.pdf-1-ALG14
Genes (21): CBS, ARG1, CA2, AUH, ASL, ARSA, ASS1, BCKDK, CD40LG, CACNA1C, BCKDHA, ATP6V1B1, ALPL, BTD, BTK, ARSB, ATP7A, ATP6V0A4, CFTR, BCKDHB, ATP7B

Column: 13023_2025_3692_MOESM5_ESM.pdf-2-CHRNA1
Genes (11): CPS1, COL1A1, COQ2, CHRNB1, COLQ, CHRNE, CHRND, COL1A2, COQ6, COL13A1, COQ8B

Column: 13023_2025_3692_MOESM5_ESM.pdf-3-CPT2
Genes (13): CYP11B1, DOCK8, DBT, CYP27B1, DCLRE1C, CYP11A1, CYP27A1, CTNS, DDC, DPAGT1, DOK7, DMD, CYP21A2

Column: 13023_2025_3692_MOESM5_ESM.pdf-4-DUOX2
Genes (21): ETFDH, FERMT3, ELANE, FANCG, FANCA, F13A1, DUOXA2, FAH, F2, FANCB, FANCC, F8, F9, FANCI, FANCD2, FANCE, ETFB, ETFA, F7, FANCF, FANCL

Column: 13023_2025_3692_MOESM5_ESM.pdf-5-FGB
Genes (17): FOXN1, GALC, GALT, G6PC1, GATA1, GALNS, GBA1, GAA, FGFR3, GATM, G6PD, GCDH, GCH1, FGG, GALK1, FOXP3, GAMT

Column: 13023_2025_3692_MOESM5_ESM.pdf-6-Unnamed_1
Genes (17): GLUD1, HBB, IDS, HLCS, GCK, HADH, HPD, HMGCL, HADHB, GUSB, HBA2, GMPPB, IDUA, GFPT1, GNAS, HADHA, HBA1

Column: 13023_2025_3692_MOESM5_ESM.pdf-7-IGSF1
Genes (17): KCNJ11, KCNH2, MMAA, JAK3, LMBRD1, IVD, IL7R, KCNQ1, LRP4, LHX3, IL2RG, MLYCD, INS, LYST, LIPA, MAN2B1, ITGB2

Column: 13023_2025_3692_MOESM5_ESM.pdf-8-MMACHC
Genes (19): PHKA2, MVK, MMADHC, MPI, PCCA, PAH, PDSS2, MTR, PHEX, NBN, NKX2-1, MUSK, NAGS, OTC, MMUT, MTRR, NHEJ1, MTHFR, PCCB

Column: 13023_2025_3692_MOESM5_ESM.pdf-9-PHKG2
Genes (17): PIK3CD, PNPO, PROP1, RB1, RAB27A, QDPR, RAG2, RAPSN, PRF1, PSAT1, PLPBP, PKLR, PMM2, POU1F1, PTS, PIK3R1, RAG1

Column: 13023_2025_3692_MOESM5_ESM.pdf-10-RPE65
Genes (14): RPS7, RPS10, SCN4A, RPS17, RPS24, SCN5A, SCNN1A, SBDS, RPL11, RPS26, RPL5, SCNN1B, RPS19, RPL35A

Column: 13023_2025_3692_MOESM5_ESM.pdf-11-SH2D1A
Genes (18): SLC25A20, SLC46A1, SLC2A1, SLC52A3, SLC12A3, SLC22A5, SLC5A5, SLC52A2, SLC5A7, SLC25A13, SLC18A3, SLC25A1, SLC16A1, SLC19A3, SLC26A3, SLC26A4, SLC25A15, SLC37A4

Column: 13023_2025_3692_MOESM5_ESM.pdf-12-SLC6A8
Genes (18): THRA, STXBP2, TSHB, SLC7A7, SYT2, TG, TCIRG1, TH, TPP1, TAT, SPR, STX11, SMPD1, SMN1, STAR, TPO, TK2, TMEM70

Column: 13023_2025_3692_MOESM5_ESM.pdf-13-UNC13D
Genes (5): XIAP, VWF, WAS, VAMP1, ZAP70
